Gene lists read by software from the paper's tables and supplementary files (Rummagene). Names were converted to human gene symbols, whatever the organism studied; row order is not kept.

Genes (8): MAF, GJA8, EPHA2, NHS, CRYBA1, MIP, CRYAA, CRYGC
Column: biomedicines-13-01883.nxml-Table_1-cDNA

Paper: PMC12383364
